Gene lists read by software from the paper's tables and supplementary files (Rummagene). Names were converted to human gene symbols, whatever the organism studied; row order is not kept.

Genes (1337): A2M, A4GALT, AAMDC, ABCA8, ABCB6, ABCC3, ABCF2, ABLIM1, ABO, ABRAXAS1, ABTB2, ACADL, ACADS, ACADVL, ACBD5, ACE, ACER3, ACSL1, ACSS1, ACSS2, ACTA1, ACTA2, ACTC1, ACTG1, ACTG2, ACTL8, ACTL9, ACTN1, ACVR2A, ADAM8, ADAMTS1, ADAMTS14, ADAMTS2, ADAMTS3, ADAMTS7, ADAMTS9, ADAMTSL2, ADAMTSL4, ADARB1, ADCY7, ADGRE2, ADGRF1, ADH1A, ADH1B, ADH1C, ADHFE1, ADIG, ADK, ADM, ADRA1B, ADRA2A, AEBP1, AFAP1L1, AFMID, AGL, AGPAT4, AGTR1, AGXT2, AHNAK, AIG1, AKAP13, AKAP19, AKR1B10, AKR1B15, ALAD, ALCAM, ALDH2, ALDH3A2, ALDH3B1, ALDH4A1, ALG1, ALG6, ALOX15B, ALPK2, ALPL, ALX1, AMN, AMPH, ANGPT1, ANGPTL4, ANKEF1, ANKFN1, ANKRD44, ANKRD65, ANKS1B, ANLN, ANO3, ANXA2, AOC2, AOX1, AP1S2, AP5B1, APAF1, APBB1IP, APCDD1, APH1A, APOA1, APOBEC3C, APOD, APOE, APOL6, AQP3, AR, ARAP1, ARHGAP27, ARHGAP29, ARHGEF19, ARHGEF39, ARID5B, ARL4A, ARRDC2, ARRDC4, ARSA, ASCL1, ASMTL, ASPN, ASS1, ATG10, ATL1, ATP13A2, ATP1A1, ATP23, ATP2B2, ATP6V1G2, ATRIP, AZGP1, B3GALT4, B3GNT8, BAALC, BAG3, BAIAP2L1, BARD1, BBS9, BCAT1, BCAT2, BCKDHB, BCL3, BEND5, BEND6, BGN, BLMH, BLVRB, BMP1, BMP6, BST1, BTBD2, C14orf39, C14orf93, C1QL4, C1orf21, C4orf33, C5, C5AR1, C8orf58, C9orf40, CA6, CABCOCO1, CABYR, CACNB1, CACNB2, CALCRL, CALHM6, CALML4, CAMK2B, CAMK2D, CAMK2G, CAMKK2, CAND2, CARS1, CARTPT, CAV1, CAVIN1, CAVIN2, CCDC116, CCDC170, CCDC28B, CCDC69, CCDC74A, CCDC74B, CCDC80, CCDC83, CCL28, CCM2, CCNA2, CCNB2, CCND3, CCNG1, CCNI2, CD14, CD1D, CD209, CD302, CD40, CD72, CD79A, CDC14A, CDC14B, CDC25C, CDC42EP3, CDC42EP4, CDC42EP5, CDCA2, CDCA3, CDCA8, CDH15, CDIN1, CDK1, CDK12, CDK16, CDKL4, CDKN2A, CDKN3, CDNF, CELF3, CENPA, CENPH, CENPI, CENPP, CEP350, CEP68, CERCAM, CFAP96, CGB1, CHD3, CHD8, CHI3L2, CHID1, CHL1, CHML, CHN1, CHRDL1, CHSY3, CIBAR1, CIDEB, CKB, CKM, CLEC3B, CLEC4A, CLHC1, CLIC3, CLTCL1, CLU, CLXN, CMBL, CMTM5, CMTM8, CNKSR3, CNN1, CNN2, CNTFR, CNTNAP1, CNTROB, COASY, COL11A1, COL15A1, COL18A1, COL1A1, COL1A2, COL3A1, COL4A5, COL4A6, COL5A2, COL6A1, COL6A2, COL6A3, COPG2, COPS8, CORIN, COTL1, COX11, CPA4, CPE, CPM, CPNE8, CPS1, CPT1A, CPZ, CRB2, CREBRF, CRHR1, CRIP1, CRIP2, CRISPLD1, CRISPLD2, CRTC1, CRYAB, CRYM, CSF1, CTDSP1, CTDSPL, CTRL, CTSC, CUTC, CXCL12, CXCL14, CXCR2, CXXC5, CYB5A, CYB5R3, CYP26A1, CYP2D6, CYP39A1, CYP4X1, CYRIA, CYTH3, CYTL1, DAAM2, DAGLA, DBP, DCAKD, DCLK1, DCN, DCT, DCUN1D2, DDB2, DDIT4, DENND2A, DEPDC1B, DEPTOR, DERL3, DGAT2, DHCR24, DIAPH2, DIO2, DIP2A, DIPK2A, DIXDC1, DLGAP5, DLX5, DMD, DMPK, DNAH9, DNAI2, DNAI3, DNAJB4, DNAJC30, DOK5, DPCD, DPEP1, DRAM2, DSCC1, DUSP1, DYDC2, DYNC1LI2, DZIP3, ECI1, ECM2, EDIL3, EDNRB, EEF1A1, EEF2, EEF2K, EFCAB5, EFEMP1, EFEMP2, EFNA1, EFS, EGFL6, EGLN3, EHBP1, EHBP1L1, EIF2S3, EIF4E, EIF4E3, EIF5A2, ELANE, ELAVL4, ELL3, ELN, ELOVL2, ELOVL3, ELOVL5, EML4, ENAH, ENDOD1, ENDOV, ENPEP, ENPP5, EPB41L4B, EPHA3, EPHA6, EPHA8, EPHB3, EPHB4, EPHX1, EPHX2, EPHX3, EPS8, ERGIC1, ERI2, ERVFRD-1, ESR2, ETFB, EVA1C, EYA1, F2RL2, FA2H, FAHD2A, FAHD2B, FAM149A, FAM162B, FAM209A, FAM89A, FANCC, FASTK, FBLIM1, FBLN1, FBLN2, FBN1, FBN2, FBXL7, FBXO17, FBXO32, FBXO36, FBXW4, FCGR2C, FCGRT, FECH, FES, FEZ1, FGA, FGD6, FGF12, FGFR1, FGFR2, FGGY, FGL2, FHIT, FHL1, FKBP1B, FKBP5, FLI1, FLNA, FLRT3, FLYWCH2, FMO4, FMO5, FN1, FOXC2, FOXL1, FOXO1, FPR2, FRAS1, FRRS1L, FRZB, FSCN1, FUOM, FUT6, FXYD2, FZD4, G0S2, GADD45B, GAGE12J, GAGE2D, GAL3ST1, GALK1, GALNT15, GAS2, GASK1A, GASK1B, GCAT, GCHFR, GCNT1, GDF5, GEMIN2, GFPT2, GGT6, GHRH, GLDN, GLI1, GLIPR1L2, GLS, GLTPD2, GLUL, GM2A, GMNC, GNG7, GNRH1, GOSR2, GPC3, GPC5, GPD1L, GPHN, GPHRB, GPM6B, GPR21, GPR27, GPRC5B, GPS1, GPX3, GPX5, GRAMD1C, GRIK1, GRIK2, GRK1, GSN, GSR, GSTA4, GSTM1, GSTM2, GSTM3, GSTM4, GSTO2, GSTT1, GSTT2B, GTF2A1L, GUCY1A1, GUCY1B1, GULP1, GYS1, H2BW2, HAAO, HACD4, HADH, HAPLN1, HAPLN3, HAS2, HAUS4, HAUS7, HBD, HCFC1R1, HCK, HEG1, HERPUD2, HES7, HESX1, HFM1, HHEX, HHIPL1, HILPDA, HK2, HLA-DMA, HLX, HMGCLL1, HNRNPH1, HOMER2, HPS6, HR, HRCT1, HS1BP3, HS3ST1, HS6ST1, HSD11B1, HSD17B6, HSD17B8, HSDL2, HSPB1, HSPG2, HTR3A, HTR3D, HYKK, ID1, ID2, ID3, ID4, IDH2, IFNAR2, IGF2, IGFBP2, IGFBP5, IL10RB, IL11RA, IL15, IL16, IL17RC, IL20RB, IL32, IL6R, IMPA2, IMPDH1, IMPDH2, INA, ING2, INSM1, INSR, INSYN1, INTS1, IQSEC2, IRAK4, IRF5, IRX3, ISLR, ISYNA1, ITGA4, ITGA6, ITGA8, ITGB3BP, ITGBL1, ITIH4, ITM2C, IZUMO4, JAG1, JAKMIP2, JAZF1, JCHAIN, JDP2, KANK1, KAT2B, KATNAL2, KAZALD1, KAZN, KCNAB3, KCND1, KCNE4, KCNMB4, KCNQ1, KHK, KIAA1217, KIF15, KIF20A, KIF26B, KIF5A, KIFC1, KLF10, KLF15, KLF6, KLF7, KLHDC8B, KLHL17, KLHL29, KLHL38, KLK12, KLK5, KLRC3, KRT77, KRTAP13-4, KRTAP5-7, L2HGDH, LAD1, LAMA2, LAMA4, LAMB1, LAYN, LBP, LDAF1, LDLRAD3, LEPR, LEPROT, LETMD1, LGMN, LHCGR, LILRA4, LIMS2, LIN7A, LIPA, LITAF, LMNB1, LMX1A, LNPK, LOC391322, LOX, LOXL1, LPA, LPAR6, LPCAT3, LPL, LRFN4, LRIG1, LRP1, LRRC17, LRRC23, LRRC31, LRRC66, LRRFIP1, LSAMP, LSS, LTBP4, LTF, LYPD6, LYRM7, MAB21L1, MACROD1, MACROD2, MAD2L2, MAF, MAGEB6, MAGI3, MAMDC2, MAMSTR, MAN1C1, MANEAL, MAOA, MAOB, MAP1B, MAP1LC3A, MAP1LC3C, MAP2K6, MAP3K10, MAP3K20, MAP3K3, MAP3K8, MAPK3, MAPKBP1, MAPT, MARK2, MARVELD1, MASP1, MAST4, MATN2, MATN3, MAZ, MBOAT2, MCMDC2, MDM2, ME1, MED12, MED19, MEF2C, MEIOB, MELTF, MEST, MFAP5, MFGE8, MGMT, MGP, MGST2, MIB2, MID2, MINDY2, MINK1, MIPOL1, MKI67, MLF1, MMD, MMP11, MMP13, MMP19, MMP23B, MMP28, MMP7, MNS1, MOCOS, MOG, MPND, MPP1, MPPED2, MPZ, MRGPRF, MRNIP, MRO, MRPL43, MRPS18A, MSI1, MSRB3, MSX1, MT1X, MTA2, MTERF2, MTMR11, MTURN, MUC1, MVP, MXI1, MXRA8, MYH9, MYL9, MYLK, MYO10, MYO1E, MYO3B, MYO7A, NACAD, NAP1L3, NAT14, NAV2, NBPF15, NBPF3, NCAM1, NEBL, NECAB3, NEFL, NEFM, NEIL2, NEIL3, NEK3, NEXN, NFE2L3, NFIA, NFIB, NFIC, NFIX, NGFR, NICOL1, NID1, NME4, NMT2, NNAT, NNMT, NNT, NOD1, NODAL, NPR3, NPRL3, NPTXR, NR0B1, NR1H3, NRCAM, NRG1, NSMF, NT5DC2, NUDT10, NUDT11, NUDT6, NUSAP1, NYX, ODAD2, OGDH, OIP5, OLFML2A, OLFML3, OMP, OPLAH, OPN1SW, OPN3, OPRM1, OR10G2, OR13H1, OR1M1, OR2A2, OR2G6, OR4D10, OSGIN1, OSR1, OSR2, OSTF1, OTUB2, OTULINL, OXCT2, OXER1, PABPC4L, PACSIN3, PADI6, PALLD, PALM, PAPPA, PAPSS2, PAQR4, PAQR8, PARD3, PAX9, PBK, PCBP3, PCDH18, PCDH7, PCDHB10, PCDHB4, PCDHGA1, PCDHGA11, PCDHGA2, PCDHGA5, PCDHGB2, PCDHGC3, PCDHGC4, PCK1, PCK2, PCLAF, PCOLCE2, PCSK6, PCTP, PDCD4, PDE3B, PDE4C, PDE5A, PDE7B, PDGFA, PDK4, PDLIM1, PDLIM2, PDLIM5, PDZD4, PDZK1IP1, PEAR1, PECR, PENK, PGGHG, PHKA1, PHOSPHO1, PIANP, PIGL, PIM1, PIM2, PIMREG, PIP, PIPOX, PIR, PITX1, PLA1A, PLA2G12A, PLA2R1, PLAAT5, PLCL2, PLD2, PLEC, PLK1, PLPP1, PLPP3, PLPP4, PLPP7, PLTP, PLXDC1, PLXNB2, PLXND1, PMP22, PMS2, PNMA2, PODN, PODNL1, POGLUT2, POLG, POLR2J2, POMC, POMZP3, POU2AF3, PPARG, PPDPF, PPEF1, PPFIA2, PPIC, PPP1CB, PPP1R12B, PPP1R14A, PPP1R3C, PPP1R3G, PPP2R5D, PRAMEF10, PRB3, PRC1, PRDM6, PRELID2, PRF1, PRKAG2, PRKAG3, PRKAR2B, PRKCZ, PRMT2, PROK1, PRPS1L1, PRPS2, PRR11, PRR29, PRR5, PRR5-ARHGAP8, PRR5L, PRR7, PRSS12, PRSS23, PRSS35, PSIP1, PSMA1, PSMD13, PSORS1C2, PSRC1, PTGDS, PTGER2, PTGER3, PTGFR, PTGIS, PTGR1, PTK2B, PTPDC1, PTPN12, PTPRCAP, PTPRD, PTPRU, PTX3, PURG, PYGB, PYGL, PYGM, QPCTL, R3HDM4, RAB12, RAB20, RAB25, RAB31, RAB40A, RAB40B, RAB40C, RACGAP1, RAD1, RAD51, RADX, RAET1L, RALGDS, RAMP1, RANBP17, RANBP3L, RAP1GDS1, RARRES2, RASA4, RASD1, RASGRP4, RASL10B, RASL11B, RASSF3, RASSF4, RBP1, RCAN3, RDM1, RDX, RECK, RETREG1, RETSAT, REV3L, RFC4, RGCC, RGP1, RGPD6, RGS22, RGS9, RHCE, RHOB, RHOBTB1, RHOBTB3, RHOD, RHOJ, RIMS2, RNASE4, RNF115, RNF141, RNF151, RNF44, RNH1, ROCK2, ROGDI, ROR1, ROR2, RORB, RPA3, RPL10L, RPL12, RPL13, RPL31, RPS2, RPS6KA2, RRM2, RSKR, RTN2, RTP2, S100A10, S1PR1, SAA1, SAA2, SACK1D, SACK1E, SAMD10, SAMHD1, SANBR, SAP25, SCARA3, SCARB1, SCD5, SCGB3A1, SCN2A, SCP2, SCTR, SCUBE2, SDC2, SDHAF3, SEL1L3, SELENBP1, SELENON, SELENOP, SELENOW, SEMA4B, SEMA7A, SEPTIN4, SEPTIN6, SEPTIN9, SERPINC1, SERPINH1, SESN3, SEZ6L2, SFRP4, SFTPA1, SFTPA2, SFTPC, SFXN3, SGCA, SGK2, SGMS2, SGPP1, SGSM1, SH2D1A, SH3D19, SHF, SHISA4, SHISA9, SHMT1, SIDT2, SIMC1, SIPA1, SIPA1L3, SIRAL2, SIRPB2, SIX2, SKA3, SLC16A14, SLC19A1, SLC1A5, SLC22A17, SLC22A3, SLC22A8, SLC25A1, SLC25A12, SLC25A23, SLC25A27, SLC26A9, SLC27A6, SLC2A12, SLC2A13, SLC2A9, SLC38A4, SLC39A4, SLC43A2, SLC44A1, SLC44A2, SLC44A3, SLC52A3, SLC5A3, SLC5A4, SLC5A9, SLC66A2, SLC66A3, SLC6A2, SLC7A8, SLC8B1, SLC9A9, SLIT3, SLPI, SMAD6, SMAD9, SMARCA1, SMARCD3, SMIM43, SMN1, SMYD4, SNAI2, SNAP25, SNAPC2, SNED1, SNORC, SNTA1, SNX18, SNX32, SOBP, SOCS1, SOCS3, SOHLH1, SORBS3, SORD, SOWAHA, SOWAHD, SP1, SPAG16, SPAM1, SPARC, SPATA6, SPATA7, SPATC1, SPC25, SPON2, SPPL2B, SPTBN1, SSBP3, SSBP4, SSH2, SSPN, SSTR2, ST8SIA1, STAT3, STAU2, STBD1, STK17B, STMN2, STN1, STOML1, STON1, STON1-GTF2A1L, STOX1, STXBP6, SUGCT, SULF2, SUOX, SVEP1, SYCE2, SYDE2, SYN1, SYN2, SYNC, SYNE2, SYNGR1, SYNPO2, SYNRG, SYT10, SYTL1, SYTL2, SYVN1, TAC3, TAF9B, TAGLN, TANC1, TBC1D31, TBL1XR1, TBXAS1, TCAF2, TCEA3, TCF7L1, TDRD6, TF, TGFA, TGFB3, TGFBR2, THBS3, THRA, THY1, TIAM2, TIMP4, TIPRL, TJP2, TK1, TKT, TLE2, TLR5, TM6SF1, TMCO6, TMEM100, TMEM121, TMEM150C, TMEM176B, TMEM178A, TMEM200C, TMEM204, TMEM213, TMEM231, TMEM232, TMEM259, TMEM31, TMEM37, TMEM38A, TMEM44, TMEM59L, TMEM64, TMEM74, TMEM8B, TMEM91, TMSB15A, TMUB2, TNFRSF1A, TNFRSF25, TNS2, TNS3, TOM1L1, TOP2A, TOX, TP53, TP53I3, TPD52L1, TPGS2, TPM4, TPX2, TRA2A, TRABD2A, TRABD2B, TRAF1, TRIM16, TRIM7, TRIM73, TRPA1, TRPC1, TRPC6, TSC22D3, TSHZ1, TSPAN8, TSPEAR, TTLL1, TUBA1C, TUBA4A, TUBB2A, TUBB3, TUBB4A, TUFT1, TWIST1, TXNIP, U2AF2, UBR3, UBXN10, UCMA, UGP2, UNC13B, UPK3B, USH1C, USH1G, USP13, USP44, USP46, USP53, UTS2B, VCAN, VCL, VIT, VPREB3, VPS37B, VPS51, VSTM4, WDCP, WDR1, WDR86, WFDC1, WFDC13, WSB1, WTAP, XIRP2, YBX2, YIF1B, YOD1, YWHAZ, ZBP1, ZBTB16, ZDHHC9, ZEB1, ZFP2, ZFP36, ZMYND10, ZNF185, ZNF280C, ZNF319, ZNF385D, ZNF395, ZNF396, ZNF429, ZNF467, ZNF678, ZNF709, ZNF714, ZNF83, ZNF836
Column: 12864_2021_8243_MOESM6_ESM.xls-up_Exp_vs_Ctrl-Unnamed_8
Caption: Additional file 6

Genes (1599): ABCA1, ABCC9, ABCG1, ABHD17B, ABHD17C, ABHD2, ABHD5, ABL1, ABL2, ABRACL, ACAD11, ACAD8, ACBD3, ACOT12, ACP3, ACSL4, ACTRT3, ACVR1C, ACYP2, ADAMTS6, ADCK1, ADCY8, ADD2, ADGRL4, ADPGK, ADSS2, AFF4, AFTPH, AGAP1, AHI1, AHR, AIM2, AK9, AKAP11, AKAP12, AKAP17A, AKR1B1, AKR1C2, AKT1S1, ALG3, ALKBH8, ALS2, AMD1, AMIGO1, AMIGO2, AMIGO3, AMOTL1, AMPD3, ANGPTL1, ANK1, ANKAR, ANKRD29, ANKRD50, ANO6, AOPEP, AP1AR, AP4S1, APLNR, APOBEC3H, APOOL, APP, AQP11, ARCN1, AREG, ARFIP2, ARHGAP22, ARHGAP24, ARHGAP42, ARHGEF3, ARK2N, ARL4C, ARL5A, ARL5B, ARMC9, ARMCX2, ARMCX3, ARMCX6, ARRDC3, ARSB, ARSG, ARV1, ASAH2B, ASB7, ASL, ASMT, ASPNAT, ASXL2, ATE1, ATF7IP, ATG101, ATG12, ATP13A3, ATP2A2, ATP2A3, ATP2B1, ATP6V0A2, ATP6V0B, ATP6V1C1, ATP6V1E1, ATP6V1G1, ATXN1, ATXN7L1, AUH, AVEN, AVL9, AVPI1, B9D1, BACH1, BATF2, BCAP31, BCAT1, BCL2A1, BCL7B, BCLAF1, BCR, BDH1, BDKRB1, BDKRB2, BDNF, BEST1, BET1, BEX1, BEX2, BEX4, BEX5, BHMT2, BICC1, BICD1, BLOC1S2, BLOC1S4, BLZF1, BMP2, BMP2K, BMP5, BNIP2, BOD1, BOLA2, BORCS7, BPNT2, BRI3, BRPF3, BST2, BTBD3, BTC, BTN2A1, BTN2A2, BTN3A3, C11orf96, C14orf132, C16orf82, C17orf100, C17orf58, C1GALT1C1, C1QTNF9, C2, C21orf91, C2orf42, C3AR1, C3orf62, C5orf24, C9orf72, CA9, CAAP1, CACNA1G, CACNA2D3, CADM1, CADM2, CADM4, CALB2, CAMK4, CAMKK1, CAPG, CAPN3, CARD16, CARD6, CARF, CASD1, CASP1, CATSPERB, CATSPERE, CAVIN3, CAVIN4, CBLL1, CBX5, CCDC117, CCDC149, CCDC186, CCDC59, CCDC66, CCDC7, CCDC87, CCDC89, CCDC91, CCIN, CCL13, CCL2, CCL20, CCL21, CCL26, CCL7, CCL8, CCN5, CCNJ, CCRL2, CCT6B, CD24, CD274, CD4, CD55, CD58, CD68, CD74, CDC42BPA, CDC42EP2, CDC42SE1, CDC50A, CDC6, CDCP1, CDH13, CDH2, CDHR1, CDK14, CDK17, CDK20, CDK2AP2, CDO1, CDR2, CDR2L, CDS1, CEACAM19, CEACAM4, CEP120, CEP135, CEP170, CEP43, CEP97, CFAP184, CFAP251, CFAP263, CFAP44, CFAP58, CFL2, CGAS, CH25H, CHAC2, CHCHD4, CHEK2, CHMP5, CHMP7, CHORDC1, CHST11, CHST2, CIP2A, CISD2, CLCA2, CLCF1, CLDN1, CLDN11, CLDND1, CLEC2B, CLINT1, CLIP1, CLK4, CLMB, CMPK2, CMTR2, CNDP2, CNIH3, CNNM1, CNNM3, CNOT3, CNOT6, CNPY2, CNST, CNTLN, COA7, COL13A1, COL24A1, COL4A3, COL8A1, COQ10B, COX17, COXFA4L3, CPEB4, CPED1, CPLANE1, CPNE4, CPSF2, CPXM2, CREBRF, CRELD2, CREM, CRPPA, CSF2, CSF2RA, CSF3, CSGALNACT1, CSGALNACT2, CSRNP2, CST1, CST11, CST2, CST6, CTAGE15, CTAGE4, CTAGE9, CTBS, CTNNA2, CTNS, CTPS1, CTSH, CTSS, CTSW, CTSZ, CTTNBP2NL, CWC22, CXCL1, CXCL10, CXCL16, CXCL2, CXCL3, CXCL5, CXCL6, CXCL8, CYB5R4, CYCS, CYFIP2, CYLD, CYP27B1, CYP8B1, CYTH2, CYYR1, DACT1, DAP, DAPK2, DAZAP1, DAZAP2, DCBLD2, DCTN6, DDA1, DDHD1, DDI2, DDIT3, DDX10, DDX18, DDX28, DDX5, DDX52, DDX60, DDX60L, DENND1A, DERL2, DET1, DFFA, DGKE, DHCR7, DHRSX, DHX36, DHX58, DKC1, DLC1, DMKN, DNAAF19, DNAJA4, DNAJB11, DNAJB14, DNAJB9, DNAJC12, DNAJC16, DNAJC2, DNAJC24, DNAJC3, DNASE1L1, DNER, DNHD1, DNLZ, DOK1, DORIP1, DPH2, DPH7, DPP4, DPY19L3, DRAM1, DRC10, DRC8, DRICH1, DTWD2, DTX3L, DUSP10, DUSP4, DUSP6, DYRK3, E2F5, E2F7, EAF2, EARS2, EBLN2, ECHDC2, EDN1, EDNRA, EEF1E1, EFNA2, EGFR, EGR2, EHF, EID3, EIF1AY, EIF1B, EIF2AK2, EIF2AK3, EIF3A, ELAC1, ELK4, ELP1, EMC7, EMSY, ENDOU, ENG, ENOSF1, ENOX2, ENPP2, ENPP4, ENSA, ENTPD1, ENTPD8, EPC2, EPGN, EPHA5, EPM2A, ERCC2, ERGIC2, ERLEC1, ERMN, ERO1B, ESF1, ESM1, ESYT3, ETNK1, ETS1, ETV1, ETV3, EVA1A, EVI2A, EVI2B, EXOC4, EXOC7, EXOSC4, EXT1, EYA4, FAF2, FAHD1, FAM111A, FAM13B, FAM151B, FAM168B, FAM174A, FAM199X, FAM20A, FAM221A, FAM3C, FAP, FARSA, FBXL20, FBXO11, FBXO16, FBXO28, FDX2, FERMT3, FEZ2, FGF10, FGF2, FHAD1, FICD, FIP1L1, FJX1, FKBP11, FKBP2, FLACC1, FLAD1, FLRT2, FMNL1, FNDC3A, FNIP1, FOLR1, FOLR3, FOSL1, FOXA3, FOXD1, FOXD4, FOXD4L1, FOXD4L3, FOXL2, FOXQ1, FRMD5, FRMD6, FRS2, FSIP1, FST, FUCA1, FUS, FZD1, FZD2, FZD9, GAD1, GALNT18, GALNT3, GALNT7, GBA1, GBA2, GBP3, GBP5, GDF15, GDPD1, GFM2, GFPT1, GIGYF2, GIMAP2, GIN1, GJA1, GK, GKAP1, GLCE, GLIPR1, GLRB, GLYCTK, GMFG, GMPPB, GMPR, GNA13, GNA14, GNE, GNG11, GNL3, GNLY, GNMT, GOLGA3, GOLGA4, GOLPH3L, GOLT1B, GON4L, GOPC, GORAB, GOSR2, GOT1, GPATCH4, GPCPD1, GPNMB, GPR107, GPR160, GPR183, GPR33, GPR68, GPRC5A, GRB2, GREM1, GRIA3, GRIN2A, GSC, GSDMA, GSTO1, GTF2IRD2, GTPBP4, GUCY1A2, GYPE, GZF1, H1-0, H1-2, H2AC13, H2AC17, H2AC19, H2AC25, H2BC14, H2BC15, H2BC18, H2BC21, H2BC5, H3C10, H3C4, H3C6, H3C8, H4C12, H4C15, H4C8, HAGH, HARBI1, HBEGF, HCLS1, HDX, HECA, HERC5, HERC6, HERPUD1, HES1, HEXIM1, HFE, HGF, HGFAC, HIF1A, HINT3, HLA-A, HLA-DMB, HLA-DPA1, HLA-DPB1, HLA-DRA, HLA-DRB1, HLA-F, HM13, HMCN1, HMGA2, HNRNPAB, HOMER3, HORMAD2, HPCAL4, HPS1, HS2ST1, HSD17B2, HSF2BP, HSFY1, HSP90B1, HSPA13, HSPA5, HSPA9, HSPBAP1, HSPH1, HTATIP2, HTR7, HYI, HYPK, IDO1, IDS, IER3, IER5L, IFI27, IFI35, IFI44, IFI44L, IFI6, IFIH1, IFIT1, IFIT2, IFIT3, IFIT5, IFNE, IFRD1, IFT43, IFT70A, IFT81, IGFBP3, IKBKB, IKZF5, IL12A, IL13RA2, IL18R1, IL18RAP, IL1B, IL1RN, IL23A, IL24, IL33, IL6, ILKAP, ING1, ING3, INHBA, INPP4A, INPP4B, INPP5B, INTS6, IP6K1, IP6K2, IPPK, IQCB1, IQCC, IRF1, IRF9, ISG15, ISG20, ITGA1, ITGB3, ITIH5, ITPKA, ITPRID2, IVNS1ABP, IZUMO1R, JMJD1C, JMJD4, JMY, JUND, KCNE5, KCNJ15, KCNJ8, KCNK1, KCNRG, KCTD12, KCTD13, KCTD4, KDM4C, KDM7A, KIAA1549, KIAA1958, KICS2, KIF13A, KIFC3, KLF12, KLHDC4, KLHDC7B, KLHL2, KLHL24, KLHL34, KLK3, KLK8, KLKB1, KRT31, KRT37, KRT74, KRTAP1-1, KRTAP1-3, KRTAP1-5, KRTAP10-1, KRTAP19-1, KRTAP2-3, KRTAP20-2, KRTAP4-2, KRTAP4-7, KRTAP4-9, KRTAP5-8, KRTAP5-9, KTN1, KYNU, LACC1, LACTB, LAG3, LAMA3, LAMC2, LAMP3, LANCL2, LANCL3, LAPTM5, LARP1B, LARP4, LARP6, LAT, LBX2, LCA5L, LCE2D, LCMT2, LCOR, LDB1, LDLRAD4, LEMD3, LGALS8, LGALS9, LGR4, LHFPL2, LHX8, LIG3, LILRA5, LIMS1, LIMS2, LIN7C, LIPT1, LMAN1, LMO4, LMTK1, LOXL4, LPXN, LRMDA, LRP12, LRP8, LRPAP1, LRRC37A3, LRRC46, LRRN3, LSG1, LTBP1, LTV1, LUM, LURAP1L, LXN, LY6E, LY6K, LY96, LYPD1, LYSET, LYSMD2, LYSMD3, MAFF, MAGEA2, MAGIX, MAMDC4, MAN1A2, MANF, MAP1LC3B2, MAP2K3, MAP3K14, MAP3K4, MAP3K7, MAPK10, MAPK13, MAPK8, MAT2B, MBLAC1, MBNL2, MBOAT7, MCL1, MCOLN3, MCTP2, MDC1, MECP2, MEDAG, MEIG1, MEPCE, MESD, MET, METTL1, METTL8, MFSD12, MFSD6, MGA, MGAT4A, MIA2, MICA, MILR1, MINPP1, MIS12, MISO1, MLPH, MMP1, MMP10, MMP20, MMP25, MMP3, MOAP1, MPC2, MPHOSPH6, MPV17L, MPV17L2, MPZL1, MROH6, MROH8, MROH9, MRPL2, MRPL54, MRPS18C, MRPS28, MSANTD3, MSRA, MT1B, MT1E, MT1F, MT2A, MT3, MTHFD2L, MTMR3, MTNAP1, MTUS1, MTX3, MX1, MX2, MXD1, MXRA7, MYBBP1A, MYD88, MYDGF, MYEF2, MYMK, MYO1B, MYO5A, MYSM1, MYZAP, N4BP1, NAA16, NAA30, NAA40, NAB1, NAF1, NAGPA, NAMPT, NANP, NAV3, NBN, NBR1, NCKAP5, NCOA3, NCOR1, NCS1, NDNF, NDP, NDST1, NECTIN3, NEDD1, NEDD4, NEDD4L, NEFM, NEK4, NEK7, NETO2, NFAT5, NFE2, NFKBIZ, NFXL1, NFYA, NGF, NGLY1, NHERF4, NHLRC1, NIBAN1, NINJ1, NIPAL2, NIPBL, NKX6-1, NLGN2, NLGN4X, NLGN4Y, NLRP1, NLRP10, NME1, NOL6, NOLC1, NOP16, NOP2, NOP56, NOX4, NOX5, NPTX1, NR1D1, NR2F2, NR3C1, NRDE2, NRG1, NRP1, NRP2, NSD2, NSUN2, NT5E, NTM, NTRK2, NUCB2, NUDT14, NUDT9, NUMB, NUP35, NUP98, NUS1, NVL, NXF1, OAS1, OAS2, OAS3, OASL, OCIAD2, OCLN, OGFOD1, OGFRL1, OGT, OLAH, OPCML, OR10A2, OR10A5, OR10A6, OR1Q1, OR2B6, ORAI1, OSBP, OSBPL1A, OSBPL3, OSBPL8, OSGIN2, OSTM1, OTUD1, P2RY1, P2RY11, P3H2, PABIR2, PACC1, PAFAH1B2, PAG1, PALB2, PALM2AKAP2, PALMD, PAM, PAMR1, PAPOLG, PAQR5, PARM1, PARP11, PARP9, PATL1, PAX3, PBRM1, PBX1, PBX2, PCDH10, PCDH15, PCGF1, PCNX4, PCSK5, PDCD1LG2, PDE12, PDE1C, PDE4DIP, PDE9A, PDPN, PECAM1, PET117, PFDN2, PFDN6, PGA3, PGBD2, PGF, PGM3, PGP, PGPEP1, PHACTR3, PHC3, PHF7, PHLDA1, PI3, PI4K2A, PICALM, PICK1, PID1, PIGA, PIGP, PIGW, PIK3C2A, PIKFYVE, PILRA, PIM3, PIP4K2B, PIP5K1A, PITPNC1, PJA1, PKD2L1, PKD2L2, PLA2G4A, PLA2G4C, PLAC8L1, PLAT, PLAU, PLAUR, PLCB1, PLCG2, PLEK2, PLGLB2, PLK3, PLOD2, PLP1, PLPP2, PLPP5, PLSCR1, PLXNC1, PMAIP1, PNMA8A, PNO1, PNP, PNPLA3, POGLUT1, POLR1B, POLR1C, POLR3H, PON3, POSTN, PPFIA1, PPFIBP1, PPIL1, PPP1R15A, PPP1R1C, PPP1R3F, PPP1R8, PPP2R1B, PPP2R3B, PPP3R1, PPP4R2, PRAMEF6, PRDM4, PRDM5, PREX1, PRH2, PRKAR1A, PRKG1, PRL, PRMT6, PROCR, PROSER1, PROSER2, PRP4K, PRRC1, PRSS21, PRXL2A, PSEN2, PSG1, PSG4, PSG7, PSMC4, PSMD10, PSMD14, PSMD2, PSME2, PSME4, PSMG1, PSMG4, PTGES, PTGES2, PTGFRN, PTGS1, PTGS2, PTHLH, PTPN2, PTPN20, PTPN22, PTPRN, PTPRO, PTRH2, PVR, PYGO1, QSOX1, QTRT2, RAB17, RAB27A, RAB27B, RAB38, RAB3B, RAB3IP, RAC2, RAI14, RAI2, RAPH1, RASA1, RASGRF2, RASL12, RASSF8, RB1CC1, RBBP6, RBBP8, RBM28, RBM41, RBM8A, RBPJ, RCAN1, RCSD1, RELCH, RELL2, REP15, REPS1, RERG, RFX5, RGMB, RGPD5, RGPD8, RGS16, RGS2, RGS4, RGS7, RHBDD2, RIF1, RIGI, RIMBP3C, RIMOC1, RIN3, RIOK2, RIPK2, RMC1, RMDN2, RMND5A, RND3, RNF146, RNF152, RNF180, RNF182, RNF185, RNF19B, RNF217, RNF25, RNF26, RNF6, RNFT2, RNMT, RPAIN, RPGR, RPL28, RPL6, RPP38, RPRD1A, RPS4Y1, RPS4Y2, RPS6KA1, RPS6KA3, RRM2B, RRP1, RRP9, RRS1, RSAD2, RSBN1, RSF1, RSPO3, RTL9, RTP4, RWDD2A, S100A13, S100A4, SALL1, SAMD12, SAMD15, SAMD4A, SAMD9, SAMD9L, SARAF, SAXO6, SAYSD1, SBSN, SCAF8, SCARF1, SCD, SCG5, SCIN, SCN3A, SCOC, SCYL2, SDAD1, SDF2, SDF2L1, SEC11C, SEC23B, SEC61A2, SEC62, SECISBP2, SEL1L, SELENOI, SELENOK, SELENOS, SELENOT, SELPLG, SEMA3A, SEMA5A, SENP5, SERP2, SERPINA9, SERPINB8, SERPINE2, SERPINI1, SERTAD1, SERTAD2, SERTAD3, SESN2, SFRP1, SGCD, SGIP1, SGK1, SGPL1, SH2B3, SH3BP4, SH3KBP1, SHB, SHBG, SHC3, SHISAL2A, SHLD2, SKIL, SLC15A3, SLC16A6, SLC20A1, SLC22A15, SLC22A4, SLC22A5, SLC27A2, SLC29A3, SLC30A6, SLC33A1, SLC35B1, SLC35B3, SLC38A8, SLC3A2, SLC43A3, SLC45A4, SLC46A1, SLC66A1, SLC6A15, SLC6A6, SLC7A1, SLC7A14, SLC8A1, SLCO4A1, SLF2, SLTM, SMAD7, SMARCAD1, SMC5, SMG7, SMOC1, SMOX, SMTN, SMURF2, SNAPC1, SNCA, SNRPD1, SNTB1, SNX19, SNX9, SOCS6, SON, SOX4, SP100, SP110, SPAG6, SPAST, SPATA24, SPATA9, SPECC1, SPESP1, SPHK1, SPHK2, SPIN2A, SPINT1, SPOPL, SPRED2, SPRR2A, SPRY2, SPRYD4, SRGN, SRP19, SRPRB, SRPX2, SRRT, SRSF10, SRSF5, SS18, SSC5D, SSR1, SSX7, ST3GAL5, ST3GAL6, ST7, ST7L, ST8SIA4, STAC, STAMBPL1, STARD13, STARD4, STAT1, STATH, STC1, STC2, STEAP2, STK26, STK38L, STX16, STX1A, STX2, STX3, STYK1, SUCO, SUPT20H, SUPT3H, SUV39H2, SVIP, SYCE1L, SYNCRIP, SYNGR2, SYT11, SYT14, SYTL2, SYVN1, TAB3, TAC1, TACSTD2, TADA2A, TAF1A, TAP2, TAPT1, TARS3, TBC1D15, TBC1D20, TBX3, TC2N, TCF20, TCF4, TCHH, TCIM, TDRD1, TDRD7, TDRD9, TERF1, TFB2M, TFPI2, TFPT, TFRC, TGFB2, TGFBI, TGIF1, TGM2, THEMIS2, THUMPD2, TIA1, TIGAR, TIMM10, TIMM17A, TIMP3, TIRAP, TLNRD1, TM4SF1, TM7SF2, TMED1, TMED10, TMED5, TMED6, TMED7, TMEM132A, TMEM138, TMEM140, TMEM170A, TMEM170B, TMEM192, TMEM200A, TMEM217, TMEM237, TMEM240, TMEM255B, TMEM38B, TMEM39A, TMEM41B, TMEM53, TMEM71, TMEM86A, TMEM87B, TMF1, TMX4, TNC, TNFRSF10A, TNFRSF11B, TNFRSF14, TNFRSF1B, TNFSF13B, TNFSF15, TNFSF9, TNIK, TNKS, TOE1, TOMM34, TOP1, TOR1A, TP73, TPBG, TPD52, TPM1, TRAF3, TRAF3IP2, TRAPPC10, TRAPPC4, TREM1, TRIB1, TRIM21, TRIM23, TRIM39, TRIM5, TRIM62, TRIM66, TRIM67, TRIO, TRIP11, TRMO, TRMT6, TRPC4, TSC22D1, TSPAN13, TSPYL2, TSSK3, TTC14, TTLL13, TUBA8, TUBE1, TULP3, TULP4, TXK, TXLNB, TXNDC11, TXNDC2, TXNL4B, UAP1L1, UBA6, UBALD2, UBASH3B, UBE2Z, UBL4B, UBQLN1, UBXN1, UBXN8, UCHL3, UCK2, UCN2, UNC93A, UPF2, UPP1, USP18, USP35, USP36, USP51, USP6NL, UTP14C, UTP15, UTP25, UTP3, VAX1, VAX2, VEGFA, VEGFC, VEPH1, VIRMA, VMA12, VMO1, VNN2, VPS13A, VPS26A, VPS50, VPS53, WBP4, WDFY2, WDR20, WDR25, WDR36, WDR73, WDSUB1, WRN, WTAP, XAF1, XBP1, XG, XIAP, XIRP2, XRN1, YAP1, YES1, YRDC, YTHDF3, ZBED11, ZBTB21, ZBTB49, ZC2HC1C, ZC3H6, ZCCHC12, ZCCHC14, ZCCHC9, ZDHHC21, ZFP3, ZFP91, ZFY, ZFYVE16, ZFYVE26, ZKSCAN7, ZMYND15, ZMYND19, ZNF121, ZNF135, ZNF154, ZNF182, ZNF195, ZNF202, ZNF226, ZNF239, ZNF26, ZNF267, ZNF281, ZNF286A, ZNF304, ZNF317, ZNF33A, ZNF33B, ZNF398, ZNF562, ZNF574, ZNF582, ZNF583, ZNF593, ZNF610, ZNF628, ZNF630, ZNF646, ZNF655, ZNF664, ZNF674, ZNF701, ZNF740, ZNF75A, ZNF75D, ZNF782, ZNF8, ZNF805, ZNF879, ZNHIT2, ZNHIT6, ZSCAN12, ZSCAN16, ZSCAN2, ZSCAN25, ZSCAN29, ZSCAN31, ZSCAN5A, ZSWIM5, ZXDC
Column: 12864_2021_8243_MOESM6_ESM.xls-down_Exp_vs_Ctrl-Unnamed_8
Caption: Additional file 6

Genes (355): AAMDC, AARD, ACOX1, ACSF3, ACTN1, ADAMTS17, ADAMTS3, ADAMTS9, ADARB1, ADH1A, ADH4, ADH6, AGPAT4, AKAP1, ALDH1A3, AMACR, ANKRD34C, ANKRD44, APPBP2, ARHGAP23, ARHGEF19, ARHGEF35, ARHGEF5, ASB15, ASCC3, ATP11A, ATP2A1, ATP2B4, BAALC, BACE2, BAHD1, BCL11A, BDNF, BHLHE40, BID, BIN3, BIRC5, BMP1, BNC2, BNIP3, BTG2, BTNL2, C16orf95, C1QTNF3, CABYR, CAPN15, CASTOR2, CBY3, CCDC74B, CCN2, CCNQ, CD27, CDC14B, CDC42EP3, CDH11, CDH13, CDK3, CERS6, CHL1, CIBAR1, CIITA, CLCF1, CLK1, CLSTN3, CLXN, CMYA5, CNN3, COA6, COL4A3, COL5A2, COX11, CRAT, CSNK1A1, CTNNA1, CYP19A1, CYP2U1, CYYR1, D2HGDH, DAPK1, DCPS, DEMA1, DENND2B, DENND5B, DFFA, DGUOK, DICER1, DIO3, DMAC2L, DMXL2, DNAH2, DNAJA4, DPP3, DPP6, DPY19L4, DYNLRB2, EBF1, EDIL3, EDRF1, EHBP1, EHHADH, EIF2B5, EIF4B, EMC1, ENPP4, ENSA, EPM2A, FAM110A, FAM13A, FAM86B1, FBH1, FBLN1, FBXL7, FBXO24, FBXO30, FGF11, FHDC1, FHL1, FN1, FNDC10, FOXC2, FRMD4A, FRMD6, FSD2, GAS6, GAS7, GK5, GLIS3, GNAS, GNB1, GSTM1, GSTM4, HAS2, HAUS2, HDAC7, HIKESHI, HSDL2, ID2, IDH1, IFNAR2, IL6R, IRAG1, ISM1, ITGA9, ITGB3BP, KCNE3, KCNIP2, KCNRG, KDM4C, KIAA0825, KIFAP3, KLF6, KLHL8, KMT2E, KNOP1, KPNA3, LASP1, LDHA, LEPR, LIPI, LMO7, LRP11, LRRC75A, LRRK1, LSAMP, LSS, LYVE1, MAP4K3, MASP1, MCPH1, MDM2, MICAL3, MIDEAS, MINDY2, MMP25, MOCOS, MRGPRF, MROH7, MTCL1, MTURN, MUC20, MYADM, MYCN, MYH11, MYO1E, MYO3B, NABP1, NDUFS7, NHSL1, NKTR, NOP14, NQO2, NR2F2, NRM, NSRP1, NUTM2A, OFD1, OGA, OR6F1, OSBPL10, OSBPL1A, OTULIN, P2RX7, PAPPA, PARD3, PAX9, PCBP3, PCOLCE, PDE5A, PELI3, PELP1, PHF21A, PIK3CD, PITPNB, PLCD1, PMP22, PNISR, POFUT2, POLD4, POMT1, POPDC1, POPDC3, PRICKLE1, PRKD1, PRKD3, PRSS22, PRSS23, PSMD6, PTGER3, PTPRD, PTPRG, QDPR, RAB11FIP2, RAB30, RABL2A, RAD1, RAET1E, RAET1G, RASSF3, RB1, RBM19, REV3L, RHOXF1, RHOXF2, RHOXF2B, RNF144A, RNF207, RNF32, ROGDI, RORA, RPH3AL, RTN4RL2, RUNX3, SALL2, SAPCD1, SATB2, SCAMP1, SEMA5A, SEPTIN11, SEPTIN4, SERHL2, SESN3, SFT2D1, SFTPD, SGMS2, SHPRH, SLC12A5, SLC25A29, SLC35G2, SLC7A8, SLC9A9, SMARCAL1, SNCAIP, SND1, SNRPB2, SOCS2, SORD, SPATA13, SPECC1, SPTBN1, SRRM2, SRRM3, SSPN, ST3GAL1, STAB2, STRIP1, STX18, STXBP5, SVIL, SYNJ2BP, SYNJ2BP-COX16, SYNM, SYT13, TBC1D22A, TBC1D24, TBXAS1, TCF7, TCTN2, TEN1, THSD7A, THY1, TICAM2, TIPE3, TKT, TM7SF3, TMED7, TMED7-TICAM2, TMEM123, TMEM184C, TMEM220, TMEM254, TMPO, TNS2, TOM1L1, TOX, TPD52L2, TPRG1, TPT1, TRAF3IP2, TRAPPC9, TRIM13, TRIM7, TRNAU1AP, TTC39C, TTC4, TTN, TUBA1B, TUBA4A, TXNRD1, TYW1, UBL7, UCHL3, USH2A, VAC14, VCAN, VEPH1, VIM, VPS33B, VWA1, WDR86, WDTC1, WNT2, YES1, ZBTB47, ZEB1, ZFAND2A, ZFHX3, ZFHX4, ZFTA, ZMIZ1, ZNF32, ZNF350, ZNF592, ZNF608, ZNF710, ZP2
Column: 12864_2021_8243_MOESM4_ESM.xls-up_Exp_vs_Ctrl-Unnamed_18
Caption: Additional file 4

Genes (400): ABL2, ACMSD, ADAM29, ADCY10, ADGRL1, ADNP, ADPGK, AFTPH, AGPS, ALDH1A3, ALDH3B1, ALG2, ANKFY1, ANKRD18A, ANKRD30B, APCDD1L, APP, ARHGAP22, ARHGEF17, ARHGEF33, ARIH1, ARL8B, ARMC5, ASMTL, ATE1, ATF2, ATP13A3, ATP2B1, ATP5MG, ATXN1, BABAM2, BACH1, BCAN, BDKRB2, BDNF, BLOC1S2, BMP8A, BNIP2, BTG1, BUD23, C10orf67, C11orf96, C1QBP, C1orf174, CACNA1A, CACNA1G, CACNA2D3, CADM1, CARD14, CARD16, CARD8, CASP1, CATSPER2, CATSPERB, CBX8, CCDC66, CCDC91, CD164, CD247, CD274, CDH13, CDK13, CDK14, CDK2AP1, CEP295, CHI3L1, CHKB, CHST2, CHTOP, CKMT2, CLDN14, CLEC4M, CMPK2, CMSS1, CNIH3, CNTF, COG7, CPT1B, CREM, CSF2RA, CSGALNACT1, CTC1, CXCL1, CXCR5, CYB561A3, CYB5D1, DAAM2, DCAF8, DEDD2, DET1, DGCR2, DHRS1, DIAPH3, DLG5, DLGAP1, DMKN, DNAAF19, DNAJC3, DPH6, DPM1, DRC8, DSEL, DYNC1LI2, DYNLRB2, DYRK3, EDNRA, EIF4G2, EPGN, EPN3, ERCC6L2, ERICH6, ETS1, EXOSC10, EXT1, EYA2, EYA4, FABP5, FAM151B, FAM174B, FAM193A, FAR2, FBXL19, FBXO28, FBXO34, FCGR1A, FILIP1L, FMNL1, FNDC1, FOCAD, FOXK2, FOXO6, FOXP1, FRMD3, FUS, FZD10, GALNT7, GASK1B, GK, GLIS2, GNB5, GNG5, GNRHR, GORAB, GOSR2, GOT2, GRIK1, GSPT1, GYG2, H2BC18, HAND2, HECW2, HERPUD1, HIF1A, HMGA2, HMGN3, HS3ST5, HSF2BP, HYCC2, IDI1, IFNE, IKBKB, IL36RN, IL6, ITGA1, ITGA6, ITGB1, JAK1, JDP2, KANSL1L, KCNJ2, KCNMA1, KDM8, KIF1C, KMT2E, KRTAP5-1, KRTAP5-2, LARP6, LBX2, LDLRAD4, LHX4, LHX8, LIF, LIMS1, LIN37, LIPA, LMO3, LRP8, LRRC75A, LSM5, LYPLAL1, MAGOH, MAN2C1, MAP3K4, MAP3K5, MATN1, MBTPS1, MDGA1, MED14, METTL4, MKLN1, MME, MMP1, MMP16, MOB2, MOB3B, MRPS30, MRRF, MSTO1, MTERF4, MTHFD2L, MTHFS, MTRFR, MUC20, MVP, MXD1, MYO5C, MYPN, NDUFB2, NEIL1, NEK11, NEXN, NINJ2, NNT, NOP56, NOX4, NPNT, NR6A1, NREP, NSUN2, NUBPL, NUP37, NUP88, OR1B1, OR1Q1, ORC2, OSGEPL1, P2RX4, PAGR1, PAK3, PAPLN, PAX8, PCBP1, PCGF1, PCGF3, PCP2, PCSK6, PDCD6IP, PDE5A, PDE7B, PDLIM3, PDPK1, PEBP4, PET100, PEX26, PGM5, PIEZO1, PIGA, PIK3R3, PKD1, PLCXD2, PMM2, PNPO, POU2F2, PPA2, PPFIA1, PPFIBP2, PPP1R14B, PPP2R5E, PRDX6, PRKACB, PRKG1, PRKRA, PRKRIP1, PRSS21, PSMD7, PSME4, PSPC1, PTP4A1, PTPN14, PTPN22, PTPN23, PVRIG, PXN, RAB27B, RAB30, RAB40A, RABGGTA, RABL2B, RAD9B, RAP1A, RASGRF2, RASSF8, RBKS, RBM18, RBM26, RBPMS, REP15, RGL4, RHOBTB2, RHOBTB3, RNASEH2B, RPAIN, RPS12, RSBN1, RSRC2, S100A3, S100A4, SBF2, SCARF1, SCIMP, SCN8A, SCO1, SCUBE1, SEMA6A, SFRP1, SH3BP5, SH3RF3, SHC3, SIN3A, SIPA1L1, SIRT5, SLC15A3, SLC20A2, SLC24A5, SLC28A2, SLC33A1, SLC3A2, SLC6A15, SLC8A1, SLC9A3, SMAD5, SMARCC1, SMG1, SMIM2, SNCAIP, SND1, SNED1, SNRK, SNTG2, SPRY4, SRGN, ST20-MTHFS, ST7, STAG3, STARD4, STEAP1B, STIM1, STX17, STXBP5, SUGCT, SUN2, SUV39H2, SYT14, SYT9, TASOR, TBC1D3C, TBC1D3H, TCF20, TCF21, TES, THBD, THEM5, TJP1, TMEM132A, TMEM138, TMEM41B, TMEM44, TMEM62, TOMM22, TPM1, TRAPPC8, TRIM39, TSEN15, TTC12, TTC7B, TTLL10, UBA6, UBFD1, UBR4, UTY, VCL, VLDLR, VPS29, WASL, WIPF1, WNT5A, WWC2, XAF1, XBP1, XIAP, XPA, YES1, ZFAND2A, ZFP91, ZFPM2, ZNF213, ZNF224, ZNF280D, ZNF341, ZNF790
Column: 12864_2021_8243_MOESM4_ESM.xls-down_Exp_vs_Ctrl-Unnamed_18
Caption: Additional file 4

Paper: PMC8725252
